Paper: PMC10770716
Source: Rummagene, which extracts columns of genes from supplementary tables. Genes are given as human symbols even where the study used another organism, and not in the table's order.

Column: mmc1.docx-2-Target_gene
Caption: Supplemental data
Genes (8): ACSL1, ACSL3, ACSL4, ACSL5, ACSL6, CCN2, NLRP3, PPARA
